Paper: PMC5091324
Gene lists read by software from the paper's tables and supplementary files (Rummagene). Names were converted to human gene symbols, whatever the organism studied; row order is not kept.

Column: supp_mdw405_mdw405supp_table2.docx-0-Chromosomal_Region_A_3
Caption: Supplementary Data
Genes (76): PCNX2, ATL2, SUCO, ZER1, GPR161, TNR, DDR2, NFASC, TLE1, NUP133, C5, PRDM12, LMNA, KIAA1755, ENSA, HMCN2, NUP188, SRC, SPRR4, PTPN4, PALM2AKAP2, WDPCP, PCYOX1, UHMK1, RBL1, C2orf42, RCSD1, CD247, ALK, DNM3, RABGAP1L, PRKCE, PRRX1, SH3BP4, RIPOR3, EIF2AK2, SLC13A3, ESR1, ZMYND8, DCDC2C, TIMM17A, RALGAPB, MAEL, CFAP77, SEMA4A, ASS1, RGS5, HYDIN, AQP12B, TPM3, POU2F1, ZNF169, TRPC4AP, RYR2, FIRRM, RXRA, SLAMF1, KYAT1, ENTREP1, TBX19, MAP4K3, ARNT, GALNT2, NRXN1, KIFAP3, TIPRL, DCAF6, SNAPIN, SPON1, CD84, VPS45, TTC13, ROR2, TJP2, CAMKMT, THUMPD2

Column: supp_mdw405_mdw405supp_table2.docx-0-Chromosomal_Region_B_3
Caption: Supplementary Data
Genes (80): TMEM9, ATL2, HMCN2, MAB21L4, SOX13, PRRC2C, SPOUT1, CTNNA2, ROR2, AAK1, CSE1L, PTPN1, NRF1, NCOA6, TSHZ2, PIGU, ENDOG, TRIM67, DNM1, SLC25A25, CACNA1B, DNM3, UAP1, ADAMTS13, EPHA4, NFS1, NAV1, PAX3, PALM2AKAP2, NUP188, TMCC2, CHD6, CDH4, NYAP2, AGTPBP1, GUK1, CPNE1, KYAT1, TRPC4AP, SLC19A3, ROMO1, SPHKAP, DNAJC5, IBA57, RGS5, NTRK2, PKDCC, LAMC3, EYA2, ANXA4, TPM3, FMO2, PLEKHA6, COL5A2, SLC9A8, ALK, RAMP1, RABGAP1L, ENTREP1, PCNX2, NFASC, RIPOR3, CAMKMT, VPS45, GJC2, TGFA, KIAA1755, ZNF217, RALGDS, ATP9A, FARSB, NCOA3, RYR2, ZNF169, KCNN3, OBSCN, ABL1, KIFAP3, CFAP77, ARFGEF2

Column: supp_mdw405_mdw405supp_table3.docx-0-Region_One_3
Caption: Supplementary Data
Genes (30): PRDM12, SRC, KYAT1, TNR, TIPRL, TTC13, POU2F1, SUCO, NFASC, NUP188, CAMKMT, DCAF6, EIF2AK2, ROR2, SPRR4, KIFAP3, PCYOX1, UHMK1, PRRX1, DCDC2C, TBX19, RGS5, TLE1, ALK, HMCN2, TRPC4AP, ATL2, FIRRM, RCSD1, GALNT2

Column: supp_mdw405_mdw405supp_table3.docx-0-Region_Two_3
Caption: Supplementary Data
Genes (29): ABL1, ADAMTS13, PRRC2C, RYR2, DNM3, PTPN1, CHD6, RIPOR3, SLC19A3, PLEKHA6, TRIM67, OBSCN, KYAT1, NCOA6, EPHA4, NFS1, CSE1L, TRPC4AP, ALK, UAP1, MAB21L4, ATL2, SPHKAP, RABGAP1L, PIGU, CACNA1B, NYAP2, CDH4, ROR2

Column: supp_mdw405_mdw405supp_table4.docx-0-Gene
Caption: Supplementary Data
Genes (31): DNM1, CTNNA2, NTRK2, SPHKAP, PAX3, EYA2, DNM3, ARNT, RALGDS, PRKCE, TPM3, ROR2, ABL1, MAP4K3, EPHA4, NUP133, NCOA3, ZNF217, CDH4, PTPN1, EIF2AK2, ESR1, GUK1, SRC, RBL1, ALK, LMNA, TLE1, DDR2, PRRX1, NCOA6
